Paper: PMC9708595 (part 25 of 25)
Source: Rummagene, which extracts columns of genes from supplementary tables. Genes are given as human symbols even where the study used another organism, and not in the table's order.

Column: 41380_2022_1621_MOESM2_ESM.xlsx-S1-gene_sets-top_10__brain_genes
Caption: All **1**  Supplementary tables
Genes (1724): PPP2R5B, USP5, APEX1, METRN, PRDX1, RUSC2, EIF3D, SF3B1, SNPH, PPIA, ZNF32, PSMB7, FAU, RPS12, BTBD6, COA3, ENTPD6, GPS1, MINK1, PSMB5, HPRT1, SEPTIN7, GPM6B, G6PC3, AARS1, CDKN2D, FAM171A1, RPL13, RAB2A, OST4, RPS9, CDC34, GPAA1, ATP6AP1, YWHAE, FGFR3, ATP5PB, NSMF, PRPF19, SH3GLB2, OGDH, PCNP, DYNC1I2, PSMD4, BNIP3, PSMD3, ATP5MJ, TCEAL2, ACTG1, CHN1, ITM2A, SMARCC2, VBP1, RPL27A, CA11, WFS1, EIF6, CASC3, CAMLG, ZBTB18, KHDRBS1, HDDC2, RPS11, ADGRL1, AP1B1, VPS28, GPX4, EIF5, RPS14, HSP90B1, CTNNB1, EZR, TCEAL5, NBR1, DCTN2, COX7C, PTN, BCAN, DYNC1LI2, QTRT1, BIN1, TF, PIP4K2B, RPS5, WASF3, EIF3I, GPR37L1, JPH3, ZMIZ2, SUPT4H1, JUND, SEMA6B, FXYD7, SSNA1, BRK1, PYCR2, RPLP0, ANAPC13, RAB11B, NOP10, COPS6, RNF10, SLC6A1, NGRN, NFE2L1, GADD45GIP1, ROGDI, ATXN10, TMEM259, GRIPAP1, RPL37, YBX1, CENPB, ATP5F1A, RAB4B, TRIM8, CRIP2, ATP1B1, CCT5, KIF5B, MAT2A, SCRN1, CCDC106, RPLP2, TCEAL7, MT3, LSM4, TEF, DYNLL1, VMA22, PLD3, NAP1L3, ATP5F1B, CNBP, HHATL, ABHD12, PPP1R16B, MZT2A, PPT1, GNG3, ATP1A1, LPCAT4, UQCRQ, SPINT2, NEDD8, PIANP, PFDN1, PIP4K2A, EIF3B, JUN, SRP9, U2AF2, ATN1, SPRYD3, FABP3, EPAS1, CCDC28A, SLC22A17, LRRC8A, RTL8C, ALDH6A1, NDUFC1, ATP6V1G2, MPC1, HSPA9, LAMP1, IK, PAXX, ARL6IP5, PTP4A2, SPARC, RPL18, SDC3, AHSA1, MRPL51, CST3, ANXA6, ARL2, SMS, BAP1, BAG3, ECH1, CHMP1A, S100A16, ITM2B, NDRG2, MRPS34, IFI6, PFDN5, MAPK8IP2, SUGP2, POLDIP2, KIFC2, UBL3, ILF2, ALDH4A1, POLR2K, OAZ2, NDUFA12, SGSM2, GSN, SNX3, NACC2, GABARAPL1, ATP5ME, CCT8, CD59, MICOS13, RASSF4, HINT1, PPP6R1, PPP1CB, CDC42EP4, BAD, UBAP1, RNF5, CSNK1D, TUBA1A, TXNIP, MARCKSL1, LAMTOR5, PTGES2, RNF167, ADIPOR1, GDI2, EEF1A2, MAP2K1, H2AZ1, DNAJC7, CD63, AIF1L, CANX, RPS28, DNAJA4, CFL1, NEFM, ULK3, RPS19, GAPDH, DDRGK1, TCEAL3, CALR, VSNL1, TSR2, SEPTIN8, MBNL2, CUEDC2, MARCKS, CAMK2N1, MAF1, NT5C3B, RPL18A, H2AZ2, CDC123, BMERB1, CDK5RAP3, SYN2, SDC4, RPL32, AKAP8L, CYB5R3, LENG8, PAF1, TMED9, GSTO1, C6orf62, RDH11, UQCRB, PHF1, UBE2M, SARNP, DIRAS1, LDHB, TSPYL4, LPAR1, NDUFB6, RPS19BP1, ARGLU1, PMVK, EIF4H, HMGN3, YWHAQ, NICOL1, CBX1, RABL6, NAP1L5, PTOV1, VDAC1, TSC22D4, SV2A, MAG, FTL, INA, MRPL12, DDB1, ZBTB4, HSPE1, PITPNA, TMEM147, SREBF2, RPL35A, MAPK8IP3, TTYH1, KTN1, TRIM2, IPO13, EIF4G2, CD81, FKBP2, CPLX2, TUBB4A, NBL1, CALM1, CALM2, IDH2, USP22, GOT1, ARPP19, SEC62, C11orf68, NDRG4, PHB2, DDX5, UQCRC1, WBP1, EIF4G1, CTTN, ZC3H7B, B3GAT3, FBXL16, FGF1, MANBAL, PITHD1, FASN, RPSA, CDK5R1, PSMC5, BTBD2, PPIB, PREPL, TNPO2, GPM6A, ERP29, STRAP, ATP5MF, TTC3, APBB1, NDUFB2, DBNDD2, CYCS, CHD3, SLC25A3, XRCC5, SNN, PARK7, PPP1CA, NDUFB8, FMNL2, GLO1, PRKCG, SBF1, MAGEF1, CIB1, RASD1, POMP, TOMM6, USF2, ISCU, TCEAL4, AGAP2, PRPF8, PCSK1N, BLCAP, RGS5, RBM5, ARL6IP4, SULT4A1, COX7A2, ALKBH5, PKP4, MAP4K4, PJA2, NARS1, LDOC1, TSPAN3, ANP32B, GNAO1, CD74, FKBP8, VPS26B, REX1BD, SOX2, GRIN1, ATP6V0C, PDCD5, MAP4, HSF1, NRN1, APMAP, TUBB3, SLC48A1, RTN4, GSTP1, SPOCK2, PAFAH1B1, RPL14, MFN2, GPRASP1, BEX5, TMEM178A, PTPRN, RAN, EGLN2, CLIP3, RPL15, PMP22, ARF1, CALY, KIAA1191, FIBP, STMN4, CIRBP, PLP1, TMEM59L, SCAMP5, H3-3B, NDUFA1, MOG, ATP5MC3, ANXA7, PSMB1, RPL29, DUSP1, RPL22, GPC1, TMEM230, MT2A, LMBRD1, BEX2, PPP1R12C, DTNA, SH3GL2, TSC22D1, KCTD17, S100A13, ATP5MC1, ATP6V1H, PSMD8, RPL41, NDRG3, TUBB, SAT2, ETNPPL, NDUFB1, TMEM160, PHYHIP, MTPN, UBE2V1, FBXO44, DYNLRB1, HSPA8, RPL13A, SCG2, TIMP3, UFC1, USF1, PEA15, CPNE6, TMOD2, KIF1B, KCNQ2, DPP7, APLP1, TPRG1L, KCNJ9, SH3BGRL3, ATP6V1G1, RPL5, FBXW5, PGD, ATP1B2, OPALIN, HGS, RPL7A, ST6GALNAC6, SERINC1, AQP1, DHCR24, SLC12A5, VSTM2B, PDAP1, COX6C, CBR1, SDHA, ATG13, EMD, RAMP1, MRPS5, MAP2, NDFIP1, SPOCK1, PFKL, ITPKB, RNF208, CDKN1B, TCEAL1, RBM39, ARLN, TTC9B, TTC1, RPL28, MDH1, CADM4, GPRC5B, COPG1, NOL7, NDUFS2, ARPC2, C11orf58, RPLP1, CSTB, RHOB, CYC1, OS9, SOX8, SGSM3, FXYD6, SLC25A23, COPA, DDIT4, PSMA7, RPS16, MTCH1, RPN2, CTDNEP1, TSPYL1, HSPA1A, TOP2B, ZMAT2, UBL7, CNN3, TUSC2, ARL6IP1, FUS, SNRPN, TMSB4X, ANAPC5, PSMA3, DENND5A, RAB6B, ARPC3, LY6H, DCXR, RAB10, SERINC3, HID1, PAQR8, COX4I1, ALAD, LRP3, PSMC3, PTPRZ1, HNRNPA2B1, MAP7D1, ARPC1A, PINK1, GRB2, SMAP2, RALGDS, SNRPC, RETREG2, POLR2L, HIP1R, BAALC, S1PR1, CASKIN1, HADHA, RAB1B, SRSF4, MAOB, CLIP2, TOMM7, NUTF2, PEG10, NUCLEOLIN, CEND1, TOMM20, RPS23, GTF3A, TNK2, PRDX5, OMG, CRMP1, SCYL1, AMZ2, TMEM9, BCL2L2, EIF1B, TMEM132A, RNASE1, TMSB10, PPDPF, CTXN1, RPL36, BSCL2, CDC37, PRKAR1A, BTBD1, EEIG1, ATP13A2, MZT2B, FADS2, GOLGA7, FNDC4, BBLN, NRBP2, ZFAND5, ABCA2, BRSK1, TMEM14C, DDX42, RPL11, SET, SRRM2, TFE3, DCTN6, NEURL1, CUTA, ACADVL, TSPYL2, RAB5IF, CLTB, UQCR10, CCDC85B, KIF3C, STXBP1, NUDT3, CAMK2A, PLTP, AURKAIP1, HMGB1, GPT2, TFPT, UQCRH, CCNL2, TMEM50A, PABPN1, HP1BP3, PRDX6, FAIM2, NDUFS6, TMEM184B, TIMM8B, SRI, PHPT1, NDUFS8, PBXIP1, A2M, HNRNPDL, CHCHD10, ZMYND11, NUCB1, UBXN1, SEC61G, TUBB2A, SSRP1, HSPH1, ADAP1, BEX4, PDZD4, OLFM2, KCNJ10, HSP90AB1, PPP1R9B, PFN1, GIT1, TCP1, SIRT2, TUBB4B, CCDC124, SST, FXR2, GAS7, SCAND1, HK1, ACTR1A, NDUFA3, RNPS1, GTF3C6, BRD2, SAFB, HSPBP1, AIFM3, UQCR11, CAMTA2, ARNT2, PPP1R7, OAZ1, VPS51, STMN1, RPS3, PSME2, TMEM14A, VEGFB, PLEKHM2, MED29, DNER, CHMP5, HSPB1, SERF2, BEX1, NRSN2, TBC1D17, PPP2CB, GABARAP, ENOPH1, SAT1, C1QBP, TMEM151A, CHLSN, CREB3, TMED10, EPB41L1, IGBP1, LRRC4B, TXN2, NAP1L2, NENF, TCEAL6, NLGN2, ZNF428, RPL38, NAP1L4, PCBP1, TIMP2, ZER1, PSMD1, ATP5MK, BASP1, RTF2, PQBP1, GNB1, HTRA1, EIF1, RPL6, FLOT2, PNMA1, ATP6AP2, NME1, CMPK1, GPS2, TERF2IP, FKBP1A, PTK2B, RPS2, MIEN1, NR1H2, NPM1, STIP1, ATXN7L3, ALDH1A1, PPA1, PTGDS, B4GALNT4, LUC7L3, TUBA1B, PAQR6, CNP, RABAC1, ITPK1, PSMC4, HSPA1B, MYL6, DEAF1, PSAT1, NME3, AUP1, GRIA2, CBX6, EI24, PPP2R1A, THRA, DGKZ, ALDOA, ACTB, DLG4, KIF1C, AP2A1, RPS10, TNFSF12, GUK1, GET3, KCNAB2, TMX2, SKP1, HNRNPK, MRPL20, HNRNPH1, APBA2, ATP5IF1, PDHB, MORF4L1, H2AX, DDX24, H1-10, PSIP1, CLDN5, ITM2C, LMTK1, PRR13, RPL24, ERMN, TNS2, HAPLN2, MAPK11, SMG5, RAB3A, TXN, ARF3, CCM2, PPME1, REEP5, DSTN, SAP18, PABPC1, CLTA, NDUFS3, PDXK, UBE2E1, TPM4, EMC2, YJEFN3, UBB, CBX7, ERH, PNMA2, RRAGA, TCEAL8, GNG7, DAZAP2, SHANK3, RPS8, SLC25A5, SRSF3, AHCYL1, ANXA5, MEA1, PTPN11, PSMA6, CLPTM1, ID2, CTSF, NPTN, PNMA8A, HABP4, AP3D1, CDK9, EMC4, RAB24, MPC2, RPL17, PEBP1, SNRNP25, PTMS, HTATSF1, UBE2D3, SSBP4, SPCS1, FARSA, OCIAD1, SRP14, S100B, MLF2, ATP6V0B, DNM1L, GIPC1, PRRC2A, UXT, GJA1, RBM42, DDX39B, NCS1, RHOC, CHST1, PKN1, TRA2A, TMEM205, PSMB4, PMM1, CCNI, CMAS, NECAP1, DDIT3, SNAP25, WDR82, TRPC4AP, ZCCHC17, HSPA5, RCAN2, HDLBP, ABHD17A, TBC1D9B, RTN1, SSBP3, HAX1, ST13, RPL9, SNRPD2, TOM1L2, EFHD1, FOS, CCT7, SRSF9, ATRAID, MAGED1, AP1S1, AASDHPPT, CRYL1, SLC2A1, C14orf132, C1QTNF4, FKBP3, RPS18, PRKACB, SLC25A18, ALKBH7, IGFBP7, PAIP2, APOD, MBP, SDHB, SF1, AAMP, GBA2, NEFL, RGCC, TPP1, SLC25A11, LRP1, ARHGDIA, RHOT2, AMPD2, YPEL5, PSMA1, SUMO1, FSCN1, SLC1A3, NRCAM, SNX17, KHSRP, MOBP, CTSD, ABHD14A, DNAJC8, ELAVL3, STK25, TPT1, TSR3, ARHGDIG, FBL, EIF2AK1, OLIG1, ATPAF1, PGK1, B4GAT1, STX1B, NIPSNAP2, TIMMDC1, HNRNPH2, LTAP1, SCD, NDUFAF3, MYL12B, SCARB2, H1-0, ACTN4, SUMO2, KIF1A, COPE, HNRNPU, HNRNPA3, C12orf57, UQCRC2, FAM50A, POLR2E, GPI, JUNB, PACSIN1, RAB6A, PTPRA, BABAM1, TPD52L2, ASNS, HRAS, B2M, B3GAT1, RAB5B, RBBP7, COX7B, SF3B6, SYNPR, SNRPB, EWSR1, IL17D, NPTXR, PI4KA, UBE2H, ARL8B, MRPL41, HNRNPL, SYT11, RPS27A, CDC42, NTSR2, CXCL14, SYP, CD99L2, UBL5, ACOT7, DNAJC5, PA2G4, GATM, SEPTIN4, CAP1, DNM1, ENO2, SUPT5H, RPS6, NDUFS7, SFPQ, ACTR2, HIGD2A, GANAB, AKR1B1, FAM32A, FHL1, ALDH9A1, GOT2, TRIR, APH1A, APP, ATP5PF, OAT, ERGIC3, HSP90AA1, MLLT1, PPP2R2C, HBB, MRPS26, ASPHD1, UBA1, MAGED2, QDPR, PCBP4, VPS4A, ENHO, CDIP1, YWHAZ, TRIM28, TRMT112, TPPP3, PHB1, NDUFV2, ATP2B1, CKB, NDUFV1, SCG3, PCMT1, CALM3, ACAP3, CNIH2, MAPRE2, CAMKK2, EPHX1, ZNF358, CTSA, COPS7A, PGRMC1, ATP5PD, MT1G, SUCLG1, DAD1, ERAL1, RPS26, PDIA3, MAP3K10, CAPZB, DCTN1, DNAJC6, EEF2, CERS1, SARAF, RGS11, MRPS21, TCF25, RPL23A, CTSB, LDHA, RPL19, MRFAP1L1, DDN, BCAP31, MID1IP1, SEZ6L2, GAS6, RPL35, SYNGR3, HBA2, ECHS1, ACTR1B, AP2M1, RAP1GAP, THY1, TP53INP2, SERPINI1, PAGR1, GOLM1, YWHAH, TMBIM6, RING1, INPP5F, ARPC4, REEP2, CRYAB, OLFM1, PRXL2A, IQSEC1, CHMP4B, NSF, IDH3B, NOP53, PODXL2, RHEB, RAB1A, TBCB, PRRT2, DNPH1, COL6A1, CA2, VDAC2, PPM1G, TECR, NCAM1, GNB2, GPX3, MRFAP1, BCAS1, PLEKHB1, SLC1A2, UBE2D2, ZBTB47, ATP6V0E2, STX12, NDUFB10, EIF3K, HDAC11, LZTS3, SH3BGRL, RAB11FIP4, PON2, GPX1, AP3S1, SNTA1, CCT2, ALDH2, RPS27, S100A6, YIPF3, BBS2, RAC1, HNRNPC, NNAT, SYNGR1, IMPDH2, DBN1, ATP5PO, ARL8A, TGOLN2, ALDOC, SPTBN2, ATP6V1D, FEZ1, EVL, NAPA, HPCA, SEPTIN3, CACYBP, FYN, CETN2, OTUB1, STUB1, RPS13, MT1E, ILRUN, ERI3, POLR2I, ATP6V0D1, ZCRB1, ATP6V1A, GHITM, ADRM1, IDS, DHPS, TMCC2, EIF5B, DNAJB1, SOWAHA, YWHAB, PPP3R1, MARCHF2, BHLHE40, DBI, PUF60, MXI1, SMDT1, HNRNPA1, LAMTOR1, FAM168B, CLDND1, CDK2AP1, RAB31, C1orf122, TARDBP, SRRT, NDRG1, GNPTG, ATP1A2, LY6E, AIP, MLLT11, CS, ATP5MG, CDC50A, PAK1, PCP4, SPTBN1, NDUFA6, MTURN, REPIN1, ATP5MC2, CZIB, FKBP1B, DNAJB2, COX6B1, CNTNAP1, TALDO1, CDIPT, SYT1, MAPRE3, FN3K, DNAJC4, CRY2, RPS3A, RAB14, SGTA, ROMO1, COX8A, ATP1B3, PYGB, TAGLN3, ABLIM1, PHYHIPL, DTX3, PPP2R5D, CNTFR, MRPL18, SLC25A39, SCG5, PSMD2, CSDE1, MORF4L2, COX5B, LAMTOR4, TADA3, RPL31, FXYD1, LANCL1, PRPF6, RAB7A, NCDN, APLP2, UBQLN1, PFKP, TMEM219, SMIM29, PPP1R1B, VCP, APOE, CYB5B, RHBDD2, STMN3, USP11, SRSF1, RPL36AL, P4HB, DUSP26, NHERF1, NDUFB9, TAF7, SNRNP70, MAP1A, CWC15, TIMM23, PTMA, ADD3, CDC42BPB, SRSF5, GABBR1, RPL37A, NAA38, NME4, HNRNPH3, NELFB, FH, DDOST, CSNK2B, DDX41, CSRP1, ABHD8, HNRNPD, SLC17A7, DDX17, RPS17, SLC4A3, SUB1, RPS20, PRNP, PSMB6, FASTK, RPL36A, UBA52, RBX1, IFITM3, YWHAG, RPL10, RAD21, TUBA4A, FAM219A, MT1M, OGA, CACNG7, GAP43, CPLX1, RPL7, GLUD1, CNTN1, PKM, HIGD1A, SPP1, AKIRIN1, LAPTM4A, EIF4A1, MT1X, EDF1, HPCAL4, RPS25, CERCAM, KLC2, HSD17B4, EVI5L, PRMT1, THOC7, SDCBP, FBXO7, GPR162, MTSS2, PNN, LGALS1, MRPL33, DCAF8, YKT6, PRRT1, PPP3CA, CADM3, STOM, CPE, RHOA, OGT, NDUFB3, SUMO3, COX14, PMP2, SLC6A8, SEPTIN5, GDI1, ANKRD40, NPDC1, NSG2, UGP2, FAM168A, ZCCHC24, ATCAY, ATP1A3, EIF4A2, RUNDC3A, KIAA0513, ATP6V1E1, RANGAP1, ARF4, ATP6V0E1, RNASEK, TAF15, COPRS, ABAT, MLC1, DAAM2, DDAH1, RNF181, STOML2, NISCH, RNF11, SPTAN1, DYNC1H1, CRYM, HDGF, SF3B5, ATP6V1B2, PPP2CA, ATP9A, NDUFA13, AGPAT1, NRXN2, FTH1, ACO2, CDK16, ZNF385A, PSME1, PSMB3, NDUFB4, RPL30, PICALM, RPL23, RTL8A, SLC25A22, IDI1, MAPK8IP1, MDH2, CORO2B, PDZD11, CCT6A, CTNNA1, DGCR6L, ABR, WNK1, PSD2, ADD1, AGAP3, RTN3, RPS7, STARD7, RPL12, NDUFB7, NRGN, MAPK3, GABRD, EIF3G, GLYR1, AP2S1, WBP2, ENSA, BSG, KDELR1, SF3B2, SLC3A2, IDH3G, MRPS24, BANF1, CLSTN1, CTDSP2, RPL27, GRINA, ARFGAP2, C19orf53, SLC25A4, HADHB, RAD23A, YPEL3, GNAS, IFI27L2, TOLLIP, CTNND2, NDUFA8, TLE5, UBXN6, ARHGAP21, EEF1G, MRAS, KCNIP2, MCL1, SMARCD3, FBXO2, SLC25A28, NUCKS1, HCN2, ZFYVE21, ATP5F1D, RPL21, COXFA4, RPL10A, ADGRB2, PILRB, WSB1, NDUFA2, PRELID1, MOAP1, MAP1B, MYL6B, WASF1, EIF5A, SLC44A2, SOD1, PTPRN2, THYN1, ZFR, UCHL1, SRSF2, SORT1, BCL7B, STMN2, RPS24, EIF3E, TPI1, IGSF8, POP7, JTB, SPARCL1, KIF5A, EEF1B2, PHACTR3, PRKAR1B, NHP2, KLC1, GABARAPL2, PSAP, HSPB8, SHISA4, BCAS2, MAP2K2, HMGN2, TPPP, PCBP2, BTF3, PSMD13, NDUFA7, PACS2, TSPAN7, CTSZ, VAMP3, HNRNPM, RASSF2, UBC, OTUD5, CHMP2A, NDUFB11, PSME3IP1, NACA, PCBD1, TKT, ARF5, NFKBIA, TMA7, CHCHD2, MAGEH1, PLAAT3, RPL3, BCL2L1, SUN2, EEF1A1, TUFM, CYFIP2, PRKCSH, GNAI2, NME2, TPM3, CAMK2B, NONO, ATP5F1E, DUSP8, TAFA5, XRCC6, CLU, OPTN, GLUL, CAPNS1, ATP6V0A1, MRPL34, RPL8, RPS4X, BLOC1S1, IGIP, CLK1, SCAF1, NUDC, ID4, SNCB, AK1, SBDS, PTTG1IP, FLOT1, MAPT, VDAC3, AMD1, ASPNAT, ATF4, GSK3A, PEF1, NHERF2, KLHDC3, GFAP, PALM, RPL26, ENO1, TRAPPC1, PSMD14, TMT1A, DDX1, PLXNB1, SLC7A5, MAP1LC3A, COX5A, DYNLL2, RNF187, DGCR2, RAPGEF4, ATP2A2, RPS15, JPH4, VAMP2, BNIP3L, WSB2, NDUFS4, AKTIP, PTGES3, DRAP1, DKK3, EMC7, PSD, TAF10, PFKM, HNRNPUL2, ZYX, PFN2, SERPINE2, NDUFC2, MYG1, TIMM13, KIAA0930, KAT2A, NDUFS5, AGT, TUBB2B, HSPD1, CCT4, GTF2F1, CLTC, RAB5C, SCD5, HCFC1R1, PIN1, TMEM130, UBE2L3, CELF3, TMEM141, EIF4B, MFF, SRM, STX16, RPS4Y1, ADCYAP1R1, CLSTN3, CCT3, ATXN2L, SSR2, FAM107A, ATP5F1C, ATP6V1F, EIF3L, VIM, BAG6, MAL, DNAJA1, PRDX3, EHMT2, COX6A1, SNCA, SDF4, TUBG2, DVL1, EID1, ADAR, RPL34, SLC66A2, LAGE3, NDUFAB1, CAMK1, PFDN2, MRPL28, PRKACA, EFHD2, SNCG, DPYSL2, SYN1, CAMKV, RPS21, MAP1LC3B, CIAO2B, DMTN, ZNF664, PLEKHB2, PSMD10, NFIX, CDK5, WDR45B, PRDX2, SIRPA, RPL4, PLEKHH1, SPIN1, NTRK2, NAPB, AP2B1, FIS1, LGI3, PGAM1
